Paper: PMC3269823
Source: Rummagene, which extracts columns of genes from supplementary tables. Genes are given as human symbols even where the study used another organism, and not in the table's order.

Column: 1471-2261-11-66.nxml--Gene
Caption: At the time of conducting this study, **1**  SNPs associated with CHD in genome-wide association studiesCDKN2A/2BSORT1MIA3UnknownMRASSH2B3MRPS6PHACTR1WDR12LDLRPCSK9CXCL12
Genes (10): MRPS6, MIA3, SORT1, CXCL12, PCSK9, WDR12, MRAS, SH2B3, PHACTR1, LDLR
